Paper: PMC9721069
Gene lists read by software from the paper's tables and supplementary files (Rummagene). Names were converted to human gene symbols, whatever the organism studied; row order is not kept.

Column: 12864_2022_9029_MOESM1_ESM.xlsx-Tab_S4-Tab_S4_The_differentially_expressed_genes_in_the_melanogenesis_pathway_among_three_period_of_embryo_incubation_of_P_sinensis
Caption: MP, and FP, DEGs were identified using DEseq2 software with a corrected q-value < 0.0**1**  Additional file 1: Tab. S1. Pairwise comparison of different experission genes in intial period, middle period and final period. Tab. S2. Differentially expressed genes in veen diagram. Tab. S3. GO enrichment analyses of DEGs from comparisons of IP vs. MP, MP vs. FP and IP vs. FP. Tab. S4. The differentially expressed genes in the melanogenesis pathway among three period of embryo incubation of P.sinensis. Tab. S5. List of candidate genes for pigmentation differentially significantly expressed in three incubation stages of Chinese soft-shelled turtle (P. sinensis). Tab S6. List of differentially expressed miRNAs of P.sinensis in different incubation stages. Tab. S7. The enriched of GO term analysisof target genes. Tab. S8. The Differential expression of miRNA and target genes in Melanogenesis pathway pathway in embryon of P.sinensis. Tab. S9. Differentially expressed miRNAs and genes related to body color. Table S10. qRT-PCR primer information for mRNA and miRNA
Genes (31): ADCY2 ADCY3 ADCY9 CALM3 CALML3 CREB1 CREB3L1 CREB3L2 DCT DVL1 FZD6 GNAI1 GNAO1 HRAS KIT KITLG MAP2K2 MITF PRKCA TCF7 TCF7L1 TYR TYRP1 WNT1 WNT11 WNT16 WNT2B WNT3 WNT4 WNT5B WNT9B
